Source: Rummagene, which extracts columns of genes from supplementary tables. Genes are given as human symbols even where the study used another organism, and not in the table's order.

Genes (123): IL32, IGFBP6, NAP1L4, PLAU, HMGB1, CXCL1, CCL24, SPX, PECAM1, AREG, PTBP1, ANGPTL4, PTGES, IL6, SERPINE1, ITPKA, EGFR, IL1B, CCL20, MMP10, CSF1, TNFRSF1A, VGF, CCL26, LCP1, BMP6, IL18, CTSB, MMP9, IGFBP4, MMP14, TNFRSF11B, CCL7, SERPINE2, FGF1, CSF2RB, SELPLG, CD9, IL6ST, GDF15, ACVR1B, IGF1, SCAMP4, MMP2, GMFG, FGF7, FGF2, KITLG, CXCL10, INHA, EDN1, FAS, BMP2, IL10, RPS6KA5, PTGER2, EGF, PLAT, CST4, ANGPT1, TUBGCP2, PGF, IGFBP7, TIMP2, SEMA3F, ICAM3, NRG1, CCL8, MMP13, MMP3, WNT16, PAPPA, IL13, CXCL16, WNT2, TNFRSF1B, CCL1, IGFBP1, DKK1, IGFBP5, IGFBP3, CCL16, GEM, CXCL2, CCL2, TNFRSF10C, ETS2, PLAUR, MMP1, CCL13, TNF, JUN, CCL3, MIF, CD55, CCL4, HGF, CTNNB1, CXCR2, CSF2, IL7, C3, ITGA2, CXCL3, IL15, MMP12, BEX3, IQGAP2, CCL5, ANG, SPP1, PIGF, VEGFC, IGFBP2, CXCL8, EREG, ICAM1, IL2, CXCL12, ESM1, AXL, IL1A, VEGFA
Column: Table1.xlsx-SAUL_SEN_MAYO_Senescence-Table_S1a_Correlation_analysis_of_CASP1_with_genes_from_senescence-related_gene_sets

Genes (188): RGS1, CD82, RELA, HRH1, IRAK2, DCBLD2, LIF, PSEN1, KCNA3, CALCRL, ABCA1, ROS1, KLF6, PDE4B, ITGB3, IRF1, BDKRB1, CCR7, TAPBP, SLC7A2, APLNR, EIF2AK2, CXCL11, SCN1B, CLEC5A, F3, CSF1, ICAM1, IL1A, IL7R, CXCL9, FPR1, TPBG, STAB1, HIF1A, LY6E, RASGRP1, IL15, PTGIR, NLRP3, ITGB8, RNF144B, SCARF1, TNFSF10, SLC1A2, CCL20, IRF7, SELL, NOD2, KCNMB2, CMKLR1, ADORA2B, IL2RB, PTPRE, CD40, ITGA5, IFNAR1, NMI, NAMPT, PLAUR, TLR2, GPC3, IL6, TLR3, LTA, CSF3, FZD5, LCP2, ATP2A2, RAF1, AXL, PTAFR, EDN1, CCRL2, ADRM1, C3AR1, INHBA, CXCR6, ICAM4, SLC7A1, PTGER4, ADM, CCL22, GCH1, LDLR, IL18, TNFRSF9, AHR, NDP, RTP4, NFKBIA, VIP, GNA15, LCK, KIF1B, CCL5, PCDH7, SLC31A1, CD69, MSR1, SERPINE1, BTG2, PIK3R5, ACVR1B, MEFV, MMP14, PVR, TLR1, NFKB1, SRI, KCNJ2, CHST2, ADGRE1, EBI3, GP1BA, CD14, CDKN1A, CSF3R, IL15RA, RIPK2, PDPN, EMP3, ATP2B1, EREG, LYN, MARCO, PROK2, SEMA4D, IL10, IL1R1, BEST1, P2RX7, ABI1, SLAMF1, TNFRSF1B, P2RY2, SELENOS, SELE, ACVR2A, NMUR1, TNFSF15, TNFAIP6, IL18R1, BST2, TIMP1, CD48, CX3CL1, CCL24, P2RX4, GPR183, TACR1, CXCL5, GABBR1, RGS16, GNAI3, RHOG, IL18RAP, OSM, SLC4A4, SLC28A2, GPR132, TNFSF9, OPRK1, CYBB, SGMS2, CXCL10, OLR1, AQP9, MYC, HPN, LPAR1, SLC31A2, ATP2C1, SPHK1, HAS2, MET, IFITM1, MXD1, OSMR, PTGER2, HBEGF, LAMP3, IL1B, IL10RA, IFNGR2, FFAR2, CD70, SLC11A2
Column: Table1.xlsx-HALLMARK_INFLAMMATORY_RESPONSE-Table_S1b_Correlation_analysis_of_CASP1_with_genes_from_the_hallmark_inflammatory_response_gene_set

Genes (200): RHOT2, MRPL11, COX10, DLST, SUCLA2, SDHC, LDHB, ACAA1, SLC25A20, SURF1, COX17, PDP1, ATP6V1D, GLUD1, NDUFA5, TIMM9, FXN, MRPS22, TIMM8B, ATP6V1F, NDUFB6, NDUFB5, ECH1, GRPEL1, NDUFS7, COX8A, ABCB7, NNT, HCCS, COX4I1, MPC1, ATP5PD, ATP6V0E1, TIMM50, ALDH6A1, SLC25A5, NDUFS4, SLC25A3, PMPCA, PRDX3, ATP6V0B, UQCRFS1, ATP5MC1, COXFA4, VDAC3, ATP6V1G1, NDUFS6, SDHD, NDUFB3, FH, NDUFB8, TIMM10, VDAC2, HADHB, ACAT1, ATP5F1D, ATP5F1A, NDUFS3, OGDH, PDHX, OAT, PHB2, ATP6V1C1, SLC25A11, BCKDHA, OPA1, ETFDH, ATP6V1E1, BDH2, POR, CASP7, NDUFB4, ECI1, TOMM70, MDH2, UQCR11, IDH1, MTRR, SDHB, COX5A, MRPL35, COX6C, COX7B, CPT1A, HSPA9, ACADVL, HTRA2, POLR2F, SUPV3L1, UQCRQ, ECHS1, LRPPRC, NDUFC2, TIMM13, ALAS1, ACADSB, ATP5F1C, CS, ATP5F1E, NDUFS1, UQCRC1, MRPL34, NQO2, IDH2, NDUFAB1, ATP5PO, FDX1, ATP5MG, ETFA, IMMT, ACAA2, NDUFS2, ATP5PF, NDUFA3, MGST3, MRPS12, HADHA, SLC25A4, NDUFB7, ATP5PB, COX11, GOT2, NDUFC1, ACADM, NDUFS8, UQCRB, NDUFA9, NDUFA2, COX7A2, ETFB, TCIRG1, COX7A2L, ATP6V1H, IDH3G, COX6B1, DLD, MAOB, GPX4, NDUFV1, MFN2, GPI, PHYH, COX6A1, NDUFB2, ATP5F1B, MRPS11, MRPS30, AIFM1, ATP5MC3, NDUFV2, CYC1, PDK4, DECR1, ATP5ME, UQCRH, HSD17B10, TIMM17A, PDHB, RHOT1, UQCR10, ACO2, NDUFB1, LDHA, ISCA1, CYB5A, ATP5MC2, COX5B, COX15, CYB5R3, RETSAT, SLC25A12, ISCU, BAX, OXA1L, DLAT, MTX2, AFG3L2, NDUFA8, UQCRC2, VDAC1, ATP1B1, MDH1, COX7C, ATP5MF, MRPL15, IDH3B, NDUFA7, ATP6AP1, IDH3A, CYCS, TOMM22, NDUFA6, MTRF1, SLC25A6, MRPS15, NDUFA1, SDHA, PDHA1, ATP6V0C, SUCLG1
Column: Table1.xlsx-HALLMARK_OXIDATIVE_PHOSPHORYLAT-Table_S1c_Correlation_analysis_of_CASP1_with_genes_from_the_hallmark_oxidative_phosphorylation_gene_set

Genes (297): DMD, TMPRSS6, MATN4, CAPN3, FBLN2, COL8A2, CD47, CTSB, COMP, P4HA3, SERPINE1, CEACAM8, NRXN1, MATN3, SPOCK3, CTSL, MMP8, ADAMTS4, ADAM17, LAMC1, PDGFA, TGFB3, CAPN9, ITGA9, COL1A1, PHYKPL, IBSP, LTBP3, DST, HTRA1, ITGA3, PCOLCE, FBN2, ITGA10, APP, BGN, NID2, TLL2, FMOD, COL4A1, COL11A1, EMILIN3, PDGFB, COL9A3, LAMA1, PRSS1, PRKCA, LUM, COL18A1, TNXB, CEACAM1, LOXL2, MMP15, LAMB2, MFAP4, ADAMTS3, NID1, KDR, ASPN, COL28A1, BMP4, CTRB2, ADAM8, KLKB1, SH3PXD2A, CTSS, JAM2, LAMA4, CAPN11, KLK7, LOXL3, MMP3, GDF5, SPP1, CAPN6, ITGB8, ITGA1, FBN1, P3H2, COL3A1, JAM3, COL4A6, COL5A1, CRTAP, FN1, COL4A2, CTSD, MFAP2, COL13A1, TNN, MMP16, MMP10, COL14A1, LTBP2, MMP12, MADCAM1, LOXL1, CAPNS2, PRSS2, P4HA2, EMILIN2, ICAM3, DMP1, CASK, ITGA6, ITGB5, TPSAB1, A2M, CAPN2, COL24A1, LAMB3, ICAM2, ADAMTS9, MMP2, LAMC3, TRAPPC4, CAPN14, FBLN1, HAPLN1, COL2A1, VTN, LOXL4, LAMB1, ADAMTS5, MATN1, COL4A5, MMP19, CAST, COL6A2, COL6A1, ADAMTS14, ACTN1, COL4A3, LTBP4, MUSK, ADAMTS2, SCUBE1, BCAN, ITGA11, BSG, CTRB1, PPIB, TGFB2, SDC4, ITGB1, CAPN13, ADAMTS16, CDH1, ITGB7, CEACAM6, P3H3, THBS1, ICAM4, ITGA4, ADAM10, ITGA7, COL1A2, CTSG, COL4A4, MMP9, NCSTN, FBLN5, COL5A2, MFAP5, TGFB1, ITGAX, FGA, PLEC, DCN, ADAM9, PLOD1, COL25A1, BMP7, ADAM12, SPARC, PLOD3, ITGAV, ITGA5, CTSK, SDC2, PLG, NCAN, MMP11, COL19A1, DAG1, ITGAD, VWF, ADAMTS8, P4HA1, CAPNS1, TIMP2, COL27A1, ITGB6, CAPN10, ELN, MMP7, COL17A1, ITGA2, ITGB3, COL26A1, KLK2, ICAM1, BMP2, COL16A1, CASP3, LAMA3, ITGAE, COL21A1, TIMP1, CAPN5, COL5A3, COL15A1, ITGB4, OPTC, COL11A2, MMP17, ADAMTS18, P3H1, COL8A1, FGF2, PECAM1, VCAN, SDC1, DDR1, ITGAM, MMP13, CD151, SERPINH1, MMP20, CAPN15, MMP24, CAPN1, COL6A3, COL23A1, ADAM15, LOX, PXDN, LAMA2, COL9A1, ITGAL, PTPRS, ITGA2B, EMILIN1, NTN4, COLGALT1, ICAM5, CAPN8, PLOD2, PSEN1, DSPP, PCOLCE2, SCUBE3, CAPN12, LTBP1, MMP1, FURIN, ELANE, F11R, MFAP3, CAPN7, DDR2, COLGALT2, ADAM19, EFEMP1, TLL1, ADAMTS1, ITGB2, TNR, COL6A5, MMP14, COL12A1, TTR, EFEMP2, AGRN, LRP4, COL22A1, COL7A1, ACAN, COL10A1, CTSV, HSPG2, COL20A1, SDC3, P4HB, TNC, NCAM1, FBN3, LAMA5, MMP25, VCAM1, CMA1, COL6A6, COL9A2, CD44, BMP1, ITGA8, LAMC2
Column: Table1.xlsx-REACTOME_EXTRACELLULAR_MATRIX-Table_S1d_Correlation_analysis_of_CASP1_with_genes_from_the_Reactome_extracellular_matrix_organization_gene_set

Genes (691): LBR, TOP3A, SYCE1, NUP210, CHMP6, H2BC7, CEP43, CENPN, SKA2, SUN2, SFI1, OFD1, TUBA1A, MAX, CDKN2B, CLSPN, PLK1, TUBGCP6, POLR2D, LIN9, PDS5B, SRC, PSME4, PSMD12, H4C9, PSMC2, PRKACA, STAG2, REC8, EP300, CDC45, PSMD14, XPO1, CDC25A, E2F1, NUP54, RBBP7, H4C15, GSK3B, TUBG2, H2BC21, H4C3, FKBPL, CHEK1, PSMC1, POLE, MCPH1, E2F2, AKAP9, RANBP2, CC2D1B, PSME3, PPP2R2A, POLR2I, LIG1, VRK2, LIN52, RAD9B, PSMB3, NEDD1, CENPH, H4C4, NDC80, PSMA5, SHQ1, H3C11, CDC23, TUBGCP3, ORC3, CHMP3, CEP192, DYNC1LI1, ANAPC16, HAUS1, DSN1, SMC4, ANAPC5, RAD50, NCAPG, CEP290, NUP35, POLR2E, AURKA, H2BC8, LMNB1, CENPK, CENPP, MCM5, BTRC, SYNE2, TUBB4A, TUBB8B, RPA1, PRDM9, PPP2R1A, MAPK3, BRCC3, PPP2CA, MCM7, MAPK1, CSNK2B, ORC4, PSMB6, HJURP, RFC5, ORC1, PIAS4, CSNK2A1, H2BC10, TUBB2B, DYNC1LI2, CDKN1C, NME7, TUBB, BIRC5, PSMD5, CENPO, GINS1, H2BC26, DYNC1I2, PSMF1, CDK4, TOPBP1, RPS27, CDK11B, DIDO1, NDE1, YWHAE, CEP70, RHNO1, NUP214, CDKN2C, WRN, B9D2, PRKAR2B, SMC3, H2BC14, POLR2L, PPP2R5E, CSNK1E, LMNA, FKBP6, WEE1, RBL1, MIS18A, TUBA3D, CDK5RAP2, SPAST, CEP250, MCM4, UBE2D1, SPC24, COP1, PSMA1, SUN1, BRCA2, NCAPD2, H3-3B, USO1, CDC26, RMI2, BABAM1, PSMD6, FBXL18, H2AC8, DKC1, HMMR, RPA2, H3C7, SGO2, ANAPC7, CHTF18, CCND2, EXO1, ATRX, KIF23, NUP62, PPP1CB, TUBGCP5, RFC3, CCNA1, TUBA1B, H2BC5, TUBAL3, PSMD7, UBE2C, TK1, GINS4, TPX2, CNEP1R1, E2F6, NUP160, POLR2C, MRE11, PSMA2, POLR2F, H2BC11, SEM1, TUBB6, CENPU, ORC2, MCM10, PSMA3, DYNLL1, NSL1, CCNH, HDAC8, ITGB3BP, EMD, NUP98, NHP2, DHFR, CENPQ, CLIP1, NDEL1, LPIN3, CDKN1B, CEP78, PSMC4, ANAPC2, ABL1, MIS12, UBE2I, DAXX, H2AC18, SMC1A, STAG3, CEP57, CENPX, ESCO2, TUBA4B, CSNK1D, TUBA1C, MLH1, HSPA2, BARD1, PRIM2, RTEL1, MCM2, PSMB11, MAD1L1, RRM2, POT1, POLE4, PSMD2, NUP37, PPP2R3B, PPP2CB, H2AZ2, H4C13, GINS2, RAD9A, VPS4A, ESPL1, EML4, SMC1B, NCAPG2, FZR1, FIGNL1, CDT1, RAD51, CENPT, YWHAH, PSMB5, DYRK1A, MZT2B, SPO11, PDS5A, RAB2A, TERF2IP, BUB3, PPP1CC, OPTN, H3C4, AURKB, SPDL1, YWHAQ, MYC, ZWILCH, TUBA3C, DYNLL2, ZWINT, NUP153, TNPO1, H4C2, MIS18BP1, PHF20, CPAP, RAB1B, WAPL, H2BC12, SYCP3, PSMB9, TUBGCP2, RBL2, CHMP2B, LYN, H3-3A, GMNN, TAOK1, NOP10, ENSA, POLE3, RAD21, TUBG1, TEX12, PSME2, TUBB3, NUP58, NUP107, MZT2A, ANAPC4, GORASP1, HAUS8, MSH4, CCNE1, ARPP19, ACD, TERF2, ANAPC11, H2BC6, PPME1, AKT2, DBF4, CENPS, H3-4, ANAPC1, CENPC, CTDNEP1, H3C13, BRCA1, H3C14, ERCC6L, H3C2, RCC1, HUS1, BUB1B, GAR1, SEH1L, SPC25, CDKN2D, STN1, NCAPH2, PPP1R12A, NEK2, NUP188, SKP2, CKS1B, POLR2H, CDC14A, CENPW, CENPF, H3C12, RFC2, NEK9, H2AC4, H2AB1, KAT5, CCNB2, MYBL2, H2BC9, POLD4, WRAP53, FBXO5, TUBA8, SEC13, LPIN2, TUBB4B, RNF168, GINS3, HAUS5, HAUS2, RNF8, LIN37, PLK4, NBN, JAK2, H2BC17, GORASP2, PTK6, CCNE2, CENPM, PRKCA, CEP135, CHMP4B, MZT1, FBXW11, RCC2, PPP2R2D, TPR, H2BC12L, DYNC1H1, BANF1, H2BC13, H2AC19, PRIM1, CHEK2, PSMC3, POLR2A, NSD2, RPA3, ZNF385A, SUMO1, ACTR1A, MAD2L1, MND1, SGO1, PMF1, NUP205, H4C12, PSME1, UBB, TINF2, CHMP2A, CENPL, H2AC7, NUMA1, RAN, PSMB8, H3C6, HAUS6, NIPBL, PPP6R3, SSNA1, RUVBL1, PPP6C, H2AJ, HAUS4, PCM1, H3C8, CEP63, HERC2, MASTL, H4C8, POLE2, TOP2A, PSMD4, RAB8A, PPP1R12B, PCNA, SYCE3, CKAP5, HAUS3, TEX15, PSMD13, ANAPC10, NUP93, PSMB1, MSH5, PPP2R5D, H4C14, HAUS7, CHMP4A, FOXM1, MCM3, AJUBA, NPM1, CUL1, PRKCB, POLR2B, MNAT1, MDM4, CLASP1, FBXL7, NUP133, DCTN1, CHMP4C, SFN, DYNC1I1, ANKRD28, NUP85, KIF2A, BLM, TYMS, NUDC, H3C10, PSMA6, UBE2V2, CEP72, SDCCAG8, TERT, ANAPC15, AKT3, CLASP2, H4C5, KIF18A, POLR2K, MAPRE1, CDC7, H4C1, ABRAXAS1, PPP2R1B, POM121, MDC1, DNA2, LPIN1, PSMC3IP, CDC6, PSMD1, E2F3, TP53BP1, DCTN3, DCTN2, PSMB10, DSCC1, UBE2S, GOLGA2, RPS27A, PTTG1, DMC1, KNL1, IST1, SYNE1, TUBA3E, CDCA5, VRK1, H3C3, RAB1A, NUP50, SYCP2, POLA2, H2BC15, RBBP4, ODF2, PSMC5, UBE2N, PHF8, CCND3, MLH3, PSMD8, YWHAB, ALMS1, CEP41, PCBP4, STAG1, TUBB1, PSMA4, NUP42, UIMC1, H2AC14, FEN1, LEMD2, PSMD11, PSMB2, CEP131, NUP43, TUBGCP4, MCM8, H2BC3, SMARCA5, BABAM2, GTSE1, CHTF8, CABLES1, KPNB1, CDK6, HSP90AB1, UBC, POM121C, NINL, MCM6, CDK7, BRIP1, H4C16, RBBP8, H4C11, CEP164, TP53, CDC20, NUP88, TFDP1, BORA, CDC27, SKA1, HSP90AA1, CSNK2A2, ZW10, CHMP7, SMC2, PHLDA1, RMI1, POLR2J, INCENP, SKP1, SIRT2, CCNA2, CDK11A, PPP2R5B, PSMD10, TUBA4A, ORC5, RAE1, YWHAG, LIN54, NUF2, CNTRL, CETN2, UBE2E1, CEP152, AAAS, RAD17, UBA52, KIF20A, CENPI, HDAC1, SET, PSMA8, H3C1, RSF1, ORC6, ATRIP, CCP110, CDCA8, NCAPD3, PAFAH1B1, PSMA7, RANGAP1, TEN1, RUVBL2, RB1, LCMT1, H2AC6, CTC1, E2F5, CENPA, PSMB4, PIF1, H2AX, POLD3, RBX1, PSMB7, RFC1, CDKN2A, CDKN1A, CDK2, ANKLE2, AKT1, PKMYT1, MAU2, NEK6, KMT5A, BLZF1, POLD2, ATR, PCNT, H2BC4, CCND1, POLR2G, TUBB2A, CCNB1, NDC1, PPP2R5A, SYCE2, TFDP2, SYCP1, PSMD3, RAD1, RFC4, H4C6, CDC25B, NCAPH, KNTC1, PSMD9, MDM2, NUP155, TMPO, CDK1, CDC16, TERF1, YWHAZ, RAD51C, POLD1, H3C15, POLA1, ATM, H2AC20, OIP5, BUB1, TUBB8, CENPE, CEP76, KIF2C, RPA4, LEMD3, ESCO1, CDC25C, E2F4, NEK7, AHCTF1, PPP2R5C, PSMC6
Column: Table1.xlsx-REACTOME_CELL_CYCLE-Table_S1e_Correlation_analysis_of_CASP1_with_genes_from_the_Reactome_cell_cycle_gene_set

Genes (7): CARD8, NLRC4, CARD11, CARD18, CASP1, CARD10, CARD9
Column: Table4.xlsx-Main_results_of_all_MR_analysis-Unnamed_1

Genes (209): NFATC4, SULF2, CDC27, LPGAT1, HTRA2, NUCB2, SH3D19, ARL8A, USP48, KRT14, STC2, XXYLT1, ACP1, UMAD1, IFIT3, MAEA, TRPV4, DCK, ERCC6, CHLSN, POLR2E, MRPL37, LIMA1, TRABD, ERO1A, RAD50, MRGBP, SLC9B2, PLCH1, NUBP1, RTN3, CDC42EP3, VMA21, ARRB1, RRP8, KCNMA1, FAU, IFIT1, TMEM59, OAS2, ACTN2, RBM34, CLN6, ARHGEF40, H1-2, BRAF, VANGL1, RPRD1B, GOLPH3, AP3M2, BEND4, RAD1, MRPS17, SUCLA2, NCBP2L, AFTPH, ELOVL5, RTF2, DIS3L2, WDR24, PIGO, PPP6R2, TRAPPC8, DOK1, COG8, THBD, EEF1A2, SIPA1, ISOC1, MAP2K4, POLR2H, MRPS18B, GLOD4, PPIP5K2, FAS, RAB30, SREK1, CHM, VHL, SERPINE1, DTX3L, P4HTM, GATAD2B, KCTD16, NACA, DHX38, EPB41L1, AAMP, COXFA4, PNPO, RALGPS2, ZFYVE16, SCFD2, TRMT61B, ANGPTL2, GGH, TMEM123, MRPL16, ARFGEF2, FN3KRP, RIMOC1, LAPTM4B, SMC5, ARL3, ATXN10, HEBP2, BIRC2, BTF3L4, SLC2A3, HDAC3, FAM3C, WDR7, RABGEF1, ZC3H4, RUFY3, TRIP12, UROD, TAF15, CHMP7, PUM2, RBMS2, SAR1B, CHMP1B, MIF, VCAM1, PPM1H, ABL1, LDLR, ZNF598, PRDX2, SLIT3, COQ9, POLR2D, IFT22, C15orf61, CRELD2, AP4E1, PTER, MRPS11, MSTO1, PKN2, MAN1A1, WASHC2A, ABCF2, SSH1, EIF2B1, METTL26, ACACA, EIF2S2, NAB2, HPRT1, EFNB2, ZFP36L2, FIS1, GOSR1, SUMF2, PHIP, LUZP1, THOC2, NXF1, APOM, BNIP1, ABRAXAS2, KLC2, SLC39A8, RPS29, OPTN, EVL, C6orf89, MX1, TOP3B, MYO5B, SLC17A5, G3BP2, GATC, MRPS30, FBXO38, ASPM, SMAD2, HBA1, AKAP11, AFG3L2, TMEM259, RABL6, SCAF8, FYCO1, TRAF7, SERPIND1, FAP, RBM3, CASP4, SDF4, CTIF, PSPH, ACOT2, PLIN3, FBXW11, RILPL1, NDUFB7, S100A6, MRPL14, TEAD1, H2AC11, PHLDB1, SCUBE3, PTPN2, CAST, WTAP, INPP4A
Column: Table6.xlsx-OA_CH_VX765_vs_OA_CH_diff_prot-Gene

Paper: PMC12532135
